Paper: PMC9399107 (part 7 of 9)
Source: Rummagene, which extracts columns of genes from supplementary tables. Genes are given as human symbols even where the study used another organism, and not in the table's order.

Column: 41467_2022_32627_MOESM6_ESM.xlsx-7_B-cell_subsets-gene_name_Bcell_C1_TCL1A
Caption: PCA, UMAP, and Leiden clustering independently for further analysis. For these analyses, the first **3**  Supplementary Data 3
Genes (483): ABCB4 ABLIM1 ABRACL ACAP2 ACSM3 ACTB ACTR2 ACTR3 ADAM19 ADD1 ADD3 ADK ADPRM AFF3 AFF4 AGPAT5 AIDA ALOX5AP ANAPC16 ANKRD44 ANP32A ANXA6 AP1B1 AP3B1 APBB1IP APLP2 APPL1 ARHGAP15 ARHGAP17 ARHGAP45 ARHGDIB ARHGEF1 ARHGEF7 ARMH1 ARPC1B ARPC3 ARPC5 ARRDC2 ATF7IP ATP6V1G1 BACH2 BANK1 BCL11A BCL7A BEND5 BIN1 BIRC3 BLCAP BLK BLNK BLOC1S2 BTG1 BTK BTLA C12orf42 C1orf162 CALHM6 CAMK1D CAMK2D CAP1 CAPZB CARD16 CAT CCDC32 CCND3 CCNI CCR6 CCR7 CD180 CD19 CD200 CD22 CD24 CD37 CD40 CD48 CD52 CD53 CD72 CD74 CD79A CD79B CDC42 CDC42SE1 CDCA7L CELF2 CEMIP2 CEPT1 CFL1 CHI3L2 CHMP7 CHPT1 CIITA CLEC17A CLEC2B CLEC2D CLMB CNN2 CNR2 CNST COL19A1 COMMD6 CORO1A CSK CXCR4 CXCR5 CYB561A3 CYB5A CYBB CYFIP2 DAZAP2 DBI DBNDD1 DBNL DCK DGKD DOP1B DPEP2 DPYD DTNBP1 EAF2 EEF1D EIF2S3 EIF3D EIF3E EIF3L ELOVL5 ETS1 EVL FAM177B FAM53B FAU FCER2 FCHSD2 FCMR FCRL1 FCRLA FDFT1 FGD2 FGR FKBP1A FLI1 FLOT2 FOXP1 FXYD5 GAPT GCA GCNT1 GDI2 GGA2 GMFG GNB4 GPR18 GPSM3 GSAP GUCD1 H3-3A HBB HCLS1 HHEX HIF1A HLA-DMA HLA-DMB HLA-DOA HLA-DOB HLA-DPA1 HLA-DPB1 HLA-DQA1 HLA-DQA2 HLA-DQB1 HLA-DRA HLA-DRB1 HLA-DRB5 HLA-E HMGB1 HMGN2 HNRNPA1 HNRNPA2B1 HNRNPK HNRNPU HS3ST1 HSPA4 HVCN1 IFI16 IFITM2 IFNGR1 IKZF1 IL16 IL4R IQSEC1 IRF2 IRF8 ITGA4 ITGB2 ITM2B ITPR1 JAK1 JAZF1 KCNG1 KDM4C KHDRBS2 KIAA0040 KLF2 KLF3 KLHL14 KMO LAIR1 LAMTOR5 LAPTM5 LARGE2 LAT2 LBH LBR LCP1 LGALS9 LIMD2 LIMS2 LNPEP LRRFIP1 LSM7 LTA4H LTB LY86 LYL1 LYST MACF1 MACROD2 MANBA MAPRE2 MARCKSL1 MAT2B MBNL1 MCTP2 MCUB MEF2C MGAT5 MS4A1 MSN MT-ATP6 MT-ATP8 MT-CO1 MT-CO3 MT-ND3 MTPN MTSS1 MYCBP2 MYH9 MYL12A NCF1 NFATC3 NIBAN3 NOP53 NSD3 NSMCE1 NT5C NT5C3A NT5E NUAK2 OPN3 OSBPL8 P2RX5 P2RY10 P2RY14 P2RY8 PABPC1 PARP1 PARVG PAX5 PCDH9 PDLIM1 PDLIM2 PFDN5 PFKL PFN1 PHACTR1 PHB2 PIK3AP1 PIK3IP1 PKIG PLAC8 PLD4 PLEKHA1 PLEKHA2 PLEKHF2 PLEKHG1 PLPP5 PNISR POLD4 POU2F2 PPIA PPM1K PPP1R18 PRCP PRKCB PRR13 PTBP3 PTGER4 PTMA PTPN6 PTPRC PTPRCAP PTPRK PXK QRSL1 RAC2 RACK1 RALGPS2 RASA2 RASGRP2 RB1 RCSD1 REL RFTN1 RGS19 RHOH RIN3 RIPOR2 RNASE6 RNF141 RP9 RPL10A RPL11 RPL12 RPL13 RPL13A RPL15 RPL18 RPL18A RPL19 RPL21 RPL22 RPL23 RPL23A RPL26 RPL27 RPL28 RPL29 RPL30 RPL31 RPL32 RPL34 RPL35 RPL35A RPL36A RPL37 RPL37A RPL38 RPL39 RPL4 RPL5 RPL6 RPL7 RPL8 RPL9 RPLP2 RPRD1A RPS10 RPS11 RPS12 RPS13 RPS15 RPS16 RPS19 RPS2 RPS20 RPS21 RPS23 RPS24 RPS27 RPS27A RPS29 RPS3A RPS5 RPS6 RPS7 RPS8 RPS9 RPSA RRAS2 RUBCNL S1PR1 S1PR4 SARAF SATB1 SCAF11 SELENOF SELENOH SELL SEPTIN6 SEPTIN7 SEPTIN9 SESN1 SESTD1 SETX SF1 SH3BGRL SH3BGRL3 SH3BP2 SH3BP5 SHISA5 SHISAL2A SIPA1L3 SKAP1 SLAMF6 SLC38A1 SLC44A2 SLC9A7 SMC6 SMCHD1 SNX10 SNX2 SNX22 SNX29 SNX3 SORL1 SP100 SP110 SP140 SP140L SPI1 SPIB SRSF10 SRSF5 SSBP2 SSH2 ST3GAL1 STAG3 STAP1 STAT6 STK17A STK17B STRADB STRBP STX7 SWAP70 SYK SYPL1 TAGAP TBC1D1 TBC1D10C TBC1D5 TCL1A TCTN1 TGFBR2 THRAP3 TLE5 TMEM123 TMEM131L TMSB10 TMSB4X TNFAIP8 TNFRSF13C TPM3 TRAF3IP3 TRAF5 TRAK2 TREML2 TRIM22 TRIM38 TSPAN13 TSPO TSTD1 TUBA1A TXNIP UBA52 UBAC2 UBE2D2 UBXN1 UCP2 UTRN VAV3 VPREB3 WAS WASHC4 XRCC5 YBX1 YBX3 ZBTB16 ZCCHC7 ZEB2 ZFP36L1 ZNF107 ZNF318

Column: 41467_2022_32627_MOESM6_ESM.xlsx-7_B-cell_subsets-gene_name_Bcell_C2_CD69
Caption: PCA, UMAP, and Leiden clustering independently for further analysis. For these analyses, the first **3**  Supplementary Data 3
Genes (477): ABCB1 ABLIM1 ACSM3 ACTR2 ADK AFF3 AFF4 AGPAT5 ALG13 AMD1 ANKRD37 ANKRD44 AP1B1 APLP2 ARAP2 AREG ARHGDIB ARHGEF1 ARHGEF7 ARID4B ARL4A ARL6IP1 ARRDC2 ATF7IP ATF7IP2 ATP6V0C AUTS2 B4GALT1 BACH1 BACH2 BANK1 BCAS2 BCAS4 BCL11A BCL2A1 BCL7A BIRC3 BORCS5 BRD2 BTG1 BTG2 BTLA BZW1 C12orf42 C12orf57 C1orf162 C9orf72 CALHM6 CALM1 CAMK1D CAMK2D CBLB CCDC107 CCND3 CCNH CCNL1 CCNT1 CCR7 CD19 CD200 CD22 CD37 CD52 CD53 CD55 CD69 CD72 CD74 CD79A CD83 CDC37 CDCA7L CDKN1A CDKN1B CDKN2AIP CEMIP2 CFL1 CHD1 CHD2 CHI3L2 CHMP1B CHPT1 CHRAC1 CKAP2 CKS2 CLEC17A CLEC2B CLEC2D CMSS1 CNN2 CNST COL19A1 CR2 CREM CSRNP1 CXCR4 CXCR5 CYCS CYTIP DAZAP2 DBI DCK DDIT3 DDX21 DDX3X DDX5 DGKD DHX36 DIP2B DNAJA1 DNTTIP2 DUSP1 DUSP2 EIF1 EIF1AX EIF1B EIF4A3 EIF4G2 ELF1 ELOVL5 EPC1 ERVK3-1 ETS1 ETV3 EVL EZR FAM177B FAM53C FAU FCER2 FCHSD2 FCMR FCRL1 FOS FOXP1 FTH1 FUS FXYD5 GABARAPL1 GADD45B GBP4 GGA2 GLA GLIPR1 GNA13 GNB5 GOT1 GPR132 GPR18 GTF2B GUCD1 H2AX H3-3A H3-3B HES1 HIF1A HLA-DMA HLA-DMB HLA-DOA HLA-DOB HLA-DPA1 HLA-DPB1 HLA-DQA1 HLA-DQA2 HLA-DQB1 HLA-DRA HLA-DRB1 HLA-DRB5 HLA-E HMGCS1 HMGN2 HNRNPA0 HNRNPA1 HNRNPA2B1 HNRNPA3 HNRNPK HNRNPU HSP90AA1 HSP90AB1 HSPH1 HVCN1 IDI1 IDS IFITM2 IFRD1 IFT57 IL16 IL4R INPP5D INSIG1 IRF1 IRF8 IRS2 ISG20 ISG20L2 ITGB2 ITPR1 ITSN2 JAZF1 JOSD1 JUNB KDM4B KDM4C KDM6B KHDRBS2 KLF2 KLF3 KLF4 LAMTOR5 LAPTM5 LBH LBR LGALS9 LIMD2 LNPEP LRRFIP1 LSM7 LY9 LYN LYST MACF1 MALT1 MANBA MAP3K8 MARCKSL1 MAT2A MBNL1 MED30 METTL21A MGAT5 MS4A1 MTPN MTSS1 MYADM MYH9 MYLIP NAF1 NCF1 NEK1 NFE2L2 NFKBID NFKBIZ NIBAN3 NOP53 NR4A1 NR4A2 NR4A3 NSD3 NSMCE3 NUCLEOLIN NUP58 NUP98 OSBPL8 OSER1 P2RX1 P2RY10 PABPC1 PARVG PAX5 PCDH9 PCNX4 PDE4B PER1 PFDN5 PHACTR1 PHF20 PIGB PIK3IP1 PLAC8 PLEKHA2 PLEKHG1 PLK3 PMAIP1 PNPLA8 PNRC1 PNRC2 POLR1F PPM1K PPP1CB PPP4R3A PRMT9 PRNP PTGER4 PTMA PTP4A1 PTPRC RAB8B RALGAPA1 RANBP2 RASGEF1B RASGRP2 RASL11A RB1 RBBP6 RBKS RBM38 RBM39 RBM8A RBMS1 RBMX RCSD1 REL RERE RESF1 RFTN1 RGS16 RHOH RIPOR2 RLF RNASE6 RNF138 RNF139 RNF144B RNMT RPL10A RPL12 RPL13 RPL13A RPL15 RPL17 RPL18A RPL19 RPL21 RPL22 RPL23A RPL26 RPL27 RPL28 RPL29 RPL30 RPL31 RPL32 RPL37 RPL37A RPL8 RPL9 RPS11 RPS19 RPS2 RPS20 RPS23 RPS27 RPS27A RPS3A RPS5 RPS6 RPS9 RPSA RRM2B RSL24D1 RSRC2 RSRP1 RUBCNL RUNX1 S1PR1 SAP18 SARAF SAT1 SATB1 SC5D SDCBP SDE2 SELL SERTAD1 SESN1 SESTD1 SETD2 SETX SF1 SFPQ SH3BP2 SHISAL2A SIAH2 SIDT1 SKAP1 SKIL SLBP SLC25A3 SLC25A32 SLC2A3 SLC38A1 SLC44A2 SLC49A4 SMAP2 SMARCA2 SMC5 SMCHD1 SMG1 SNRPB SNX2 SNX29 SNX9 SOCS1 SON SP100 SP140L SPOCK2 SRSF10 SRSF2 SRSF5 SRSF7 SSH2 ST3GAL1 STAG3 STAT3 STK17A STK17B STK4 STX7 SYS1 TAF1D TAMALIN TBC1D1 TCL1A TDG TGIF1 TIPARP TLE5 TMEM123 TMEM131L TMF1 TMSB10 TMSB4X TNF TNFRSF13C TRA2A TRAPPC2B TRIM22 TRIM38 TSPAN13 TSPYL2 TTC7A TUBA1A TUBA1B TUBA4A TUBB4B TUT4 TXNIP UBAC2 UBB UBE2B UBE2S USF3 USP12 USP15 USP36 USP8 UTRN VAV3 VPS13C VPS37B WASF2 WASHC4 WDFY4 WDR74 WSB1 WTAP YBX1 YBX3 YPEL5 YWHAZ ZBTB1 ZBTB10 ZBTB16 ZC3HAV1 ZCCHC7 ZEB2 ZFAND5 ZFP36L1 ZFP36L2 ZNF10 ZNF107 ZNF141 ZNF318 ZNF331 ZNF506 ZNF669

Column: 41467_2022_32627_MOESM6_ESM.xlsx-7_B-cell_subsets-gene_name_Bcell_C3_HSPA1B
Caption: PCA, UMAP, and Leiden clustering independently for further analysis. For these analyses, the first **3**  Supplementary Data 3
Genes (476): ABCB1 ABCB4 ABLIM1 ABRACL ACTB ACTG1 ACTR2 ACTR3 ADAM19 ADH5 ADK ADPRM AFF3 AFF4 AGPAT5 AHSA1 ALOX5AP ANAPC16 ANP32A ANXA2R ANXA6 AP1B1 AP1S2 APEX1 APLP2 APOBEC3C APP APRT ARHGAP15 ARHGAP9 ARHGDIB ARL11 ARL6IP5 ARMH1 ARPC1B ARPC3 ARPC5 ATF7IP2 ATP5MC2 ATP6V0A1 BACE2 BACH2 BANF1 BANK1 BCL11A BEND5 BIN1 BLNK BLOC1S2 BTF3 BTK BTLA C11orf98 C12orf42 C12orf57 C12orf75 C1orf162 CACYBP CALHM6 CAMK1D CAMK2D CAP1 CARD16 CASP1 CAT CBX3 CCL3 CCL4 CCNB1IP1 CCNG2 CCR6 CCT4 CCT8 CD180 CD19 CD1A CD1D CD200 CD22 CD24 CD37 CD40 CD52 CD53 CD72 CD74 CD79A CD79B CD96 CDCA7L CELF2 CEMIP2 CEPT1 CFL1 CHD1L CHMP7 CIITA CLEC17A CLEC2D CLIC1 CLMB CMTM3 CNN2 CNR2 COL19A1 COMMD6 CORO1A COTL1 CR2 CSK CYB561A3 DAZAP2 DBI DBNDD1 DBNL DCK DDIT4 DENND2D DIP2B DNAJB1 DNAJB4 DNM2 DRAM2 DUSP6 ECHDC1 EEF1A1 EEF1B2 EEF1D EIF2S3 EIF3E EIF3H ELL3 ELOVL5 ERP29 ERV3-1 EVL FAU FCER2 FCHO1 FCHSD2 FCMR FCRL1 FKBP1A FLOT2 FMNL3 FMO5 FOS FOXP1 FXYD5 GAB1 GADD45B GALNT6 GAPT GCA GCNT1 GDI2 GGA2 GGNBP2 GIT2 GMFG GNB4 GPSM3 GRAP GSTM1 GYPC HCLS1 HDAC1 HHEX HLA-DMA HLA-DMB HLA-DOA HLA-DOB HLA-DPA1 HLA-DPB1 HLA-DQA1 HLA-DQB1 HLA-DRA HLA-DRB1 HLA-DRB5 HMGB1 HMGN2 HNRNPA1 HNRNPA2B1 HPS3 HS3ST1 HSP90AA1 HSP90AB1 HSPA1A HSPA1B HSPA4 HSPA6 HSPB1 HSPD1 HSPE1 HVCN1 HYCC1 ICAM2 ID3 IER5 IFITM1 IFITM2 IFNGR1 IGLL5 IL4R IL6 IMPDH2 IRAK3 IRF8 ITGA4 ITGB2 JAZF1 JUN KCNG1 KDM4C KHDRBS2 KLF4 KMO LAIR1 LAMTOR4 LAPTM5 LARGE2 LAT2 LBH LBR LCK LCN10 LCP1 LGALS9 LHPP LIMD2 LIMS2 LIPA LPAR5 LSM6 LSM7 LTA LTA4H LTB LYL1 LYSMD2 MAD1L1 MAML2 MAPRE2 MARCKSL1 MAT2B MATK MBNL1 MDM4 MEF2C MOB3B MRPS18B MS4A1 MSN MT-ATP6 MTSS1 MXD1 MYC MYL12A MYO7B NACA NCF1 NCKAP1L NFATC1 NFATC3 NIBAN3 NIFK NOP10 NOP53 NSUN5 NT5C NT5C3A NT5E NUAK2 OCIAD2 OPN3 OSGEP P2RY14 PARP1 PARP14 PARVG PDCD6 PDLIM1 PDLIM2 PFDN5 PFKL PFN1 PHACTR1 PHF11 PHF14 PIK3AP1 PIK3IP1 PKIG PLAC8 PLEKHA2 PLEKHF2 PLPP5 POLD4 POLR2G PPFIBP1 PPIA PPP1R18 PRR13 PSMB8 PTEN PTK2 PTPN6 PTPRC PTPRCAP PTPRK PXK QRSL1 RAC2 RACK1 RASA2 RASAL3 RASGRP2 RASL11A RBMS1 RCC1 RCN2 RCSD1 RFTN1 RGL2 RGS19 RHOA RHOH RNASE6 RP9 RPL10 RPL10A RPL11 RPL12 RPL13 RPL14 RPL15 RPL18 RPL18A RPL19 RPL22 RPL23 RPL23A RPL24 RPL26 RPL28 RPL29 RPL30 RPL31 RPL32 RPL34 RPL35 RPL35A RPL36A RPL37 RPL37A RPL39 RPL4 RPL5 RPL7 RPL7A RPL8 RPL9 RPLP0 RPRD1A RPS10 RPS11 RPS12 RPS13 RPS15 RPS16 RPS19 RPS2 RPS21 RPS23 RPS24 RPS26 RPS27 RPS27A RPS3A RPS4X RPS5 RPS6 RPS6KA1 RPS7 RPS8 RPS9 RPSA S1PR1 SASH3 SATB1 SELENOH SELL SEPTIN1 SEPTIN7 SESN1 SESTD1 SGSM3 SH3BGRL3 SH3BP2 SH3BP5 SHISA5 SHISAL2A SHLD1 SIAH2 SIPA1 SKAP1 SLA SLC16A7 SLC38A1 SLC38A11 SNAP23 SNRPD2 SNRPD3 SNX18 SNX2 SNX22 SNX29 SNX3 SOCS1 SOCS5 SORL1 SP100 SP140L SPI1 SPRY1 SSBP2 ST6GALNAC3 STAG3 STK17A STK17B STX7 SUN2 SYPL1 SYS1 TBC1D1 TBC1D10A TBC1D10C TCL1A TCTN1 TENT5A TGFBR2 THRAP3 TLE5 TMC8 TMEM123 TMEM203 TMSB10 TMSB4X TNFAIP8 TNFRSF14 TNFSF13 TPK1 TRAF3IP3 TRAF5 TSPAN13 TSPYL2 TUBB TXNIP UBA52 UBAC2 UBE2E2 UNC93B1 UTP6 UTRN VAMP8 VAV3 VPREB3 WAS YBX3 YWHAB ZCCHC7 ZFP36L1 ZNF107 ZNF318 ZNF677 ZNF737 ZNF880

Column: 41467_2022_32627_MOESM6_ESM.xlsx-7_B-cell_subsets-gene_name_Bcell_C4_CD27
Caption: PCA, UMAP, and Leiden clustering independently for further analysis. For these analyses, the first **3**  Supplementary Data 3
Genes (487): ABHD14B ACAP1 ACP5 ACTB ACTG1 ACTR2 ACTR3 ADAM28 ADAM8 ADD3 ADGRE5 AHNAK AIM2 AKAP13 ALOX5 ANKRD13A ANKRD44 ANXA11 ANXA2 ANXA4 ANXA6 APBB1IP ARF6 ARGLU1 ARHGAP17 ARHGAP24 ARHGAP25 ARHGAP30 ARHGAP4 ARHGAP45 ARHGDIB ARHGEF1 ARID4B ARID5B ARL6IP5 ARPC1B ARPC3 ARPC5 ARRB2 ATP2B1 ATP6V0E1 B4GALT1 BANK1 BCAS4 BCL11A BIN1 BLK BTF3 BTG1 CALM2 CAMK1D CAPG CAPZA1 CAPZB CAST CCDC12 CCDC50 CCND3 CCNI CCR6 CD19 CD1C CD24 CD37 CD48 CD52 CD53 CD70 CD74 CD79B CD82 CD86 CD99 CDC40 CDC42 CDC42SE1 CDKN2D CELF2 CFL1 CHD1 CIB1 CIITA CLIC1 CMTM6 CMTM7 CNBP CNN2 CNPY3 COCH COMMD6 CORO1A COTL1 COX4I1 CR1 CRIP1 CRIP2 CRYBG1 CSGALNACT1 CSK CXCR4 CYB561A3 CYBB CYRIB CYTH1 DAAM1 DAZAP2 DBNL DCK DDAH2 DEK DOCK10 DOCK8 EBF1 EEF1A1 EEF1B2 EEF1G EEIG1 EIF3F EIF3H EIF3L ELOVL5 EML4 EPB41 EVI2B EVL EZR FAU FCMR FCRLA FGD2 FLI1 FLNA FLOT2 FNBP1 FTH1 FUS FXYD5 GAPT GMIP GPR183 GPSM3 GRAMD1C GSN GSTK1 HCLS1 HHEX HIGD2A HLA-A HLA-DMA HLA-DMB HLA-DOA HLA-DPA1 HLA-DPB1 HLA-DQA1 HLA-DQA2 HLA-DQB1 HLA-DRA HLA-DRB1 HLA-DRB5 HLA-E HLA-F HNRNPDL HNRNPF HOPX HVCN1 IDS IFITM1 IFITM2 IFT57 IKZF1 IKZF3 IL16 INPP5D IRF8 ITGB1 ITSN2 JAK1 KCNN4 KHDRBS1 KLK1 KMT2E KYNU LAPTM5 LAT2 LBH LCP1 LDLRAD4 LIMD2 LIPF LPGAT1 LRRFIP1 LRRK2 LSP1 LTB LY86 LYN LYPLAL1 LYSMD2 MAP3K1 MAP4K1 MBD4 MBNL1 MBP MCM5 MCOLN2 MCUB MEAF6 MEF2C METTL8 MICU2 MNDA MOB1A MS4A1 MSN MT-CO1 MT-CO3 MT-ND4 MTMR14 MTPN MTSS1 MYH9 MYL12A MYL12B MYO1F MYO1G NAAA NACA NAP1L1 NCOR1 NCOR2 NCR3 NDE1 NEK6 NIBAN3 NIN NLRC5 NOP53 NPM1 NT5C NT5E NUB1 OFD1 OSBPL10 OSTF1 PABPC1 PAK2 PARP15 PBXIP1 PCM1 PCSK7 PDCD6IP PDE4D PDLIM1 PFDN5 PFN1 PGA3 PHF20 PHTF2 PIK3AP1 PIKFYVE PKIG PKM PLAC8 PLD4 PLEK PLP2 PNISR POU2F2 PPIA PPP1R12A PPP1R14A PPP1R16B PPP1R18 PPP3CC PRDM2 PRDM4 PREX1 PRKCB PRKX PRR13 PSIP1 PSMB9 PTGES3 PTMA PTPN18 PTPN6 PTPRC PTPRCAP PWP1 QRSL1 R3HDM4 RAB11FIP1 RAB31 RAC2 RALGPS2 RASGRP2 RBM3 RCSD1 REL RESF1 RGS19 RHBDF2 RHOF RHOG RILPL2 RIPOR2 RNASET2 RNPS1 ROCK1 RPA2 RPL10A RPL11 RPL12 RPL13 RPL13A RPL14 RPL17 RPL19 RPL21 RPL22 RPL23 RPL23A RPL26 RPL27 RPL27A RPL28 RPL29 RPL30 RPL31 RPL32 RPL34 RPL35A RPL36 RPL36A RPL37 RPL37A RPL38 RPL39 RPL4 RPL41 RPL5 RPL6 RPL7 RPL9 RPLP2 RPS10 RPS11 RPS12 RPS13 RPS14 RPS15 RPS15A RPS16 RPS18 RPS2 RPS20 RPS21 RPS23 RPS24 RPS25 RPS27 RPS27A RPS28 RPS29 RPS3 RPS3A RPS4Y1 RPS6 RPS7 RPS8 RPSA RUBCNL S100A10 S100A4 S100A6 S1PR4 SAMSN1 SCAF11 SCIMP SCML4 SELL SEMA4B SEPTIN1 SEPTIN6 SEPTIN7 SEPTIN9 SESN3 SF1 SH3BGRL SH3BGRL3 SHFL SHKBP1 SINHCAF SIT1 SKAP2 SLC2A3 SLC44A2 SLC4A7 SLC75A1 SMAGP SMARCB1 SMC6 SMCHD1 SMIM14 SNX10 SNX2 SNX22 SNX3 SNX9 SP100 SP110 SP140 SPI1 SPIB SPOCK2 SPTAN1 SREBF2 SRRM1 SRSF10 SRSF5 SSH2 SSPN STAT6 STK10 STK17A STK4 SUN2 SWAP70 SYK SYNGR2 SYPL1 TAF15 TAGLN2 TBC1D10C TBC1D5 TBCB TCF4 TEX9 TFEB TLE5 TLR10 TMBIM1 TMC8 TMEM154 TMEM273 TMSB10 TMSB4X TNFAIP8 TNFRSF13B TNFRSF13C TNFRSF1B TOMM7 TPM3 TRAF3IP3 TRAF5 TRIM22 TRIM38 TRIR TTC39C TTN TUBA1A TUBB TXNIP UBA52 UBE2I UBE2N UBXN1 UBXN11 UCP2 UHMK1 UVRAG VASP VPREB3 WAS WASHC4 WDFY4 WEE1 WIPF1 XRCC6 YWHAB YWHAH YWHAZ ZBTB20 ZBTB32 ZEB2 ZFAND6 ZYX

Column: 41467_2022_32627_MOESM6_ESM.xlsx-7_B-cell_subsets-gene_name_Bcell_C5_NR4A1
Caption: PCA, UMAP, and Leiden clustering independently for further analysis. For these analyses, the first **3**  Supplementary Data 3
Genes (484): ABHD14B ABI3 ACAP1 ACP5 ACTB ADAM28 ADGRE5 AIM2 AKAP13 ALG13 AMD1 ANKRD13A ANKRD33B ANKRD44 AREG ARHGAP24 ARHGAP25 ARHGAP9 ARHGDIB ARID5A ARID5B ARL4A ARL5B ARL6IP1 ARRDC2 ATP1A1 ATP1B3 ATP2B1 ATP6V0C B4GALT1 BACH1 BANK1 BASP1 BBX BCAS2 BCAS4 BCL2A1 BCL7B BCLAF1 BLK BTF3 BTG1 BZW1 CALM1 CALM2 CAPG CCDC50 CCDC59 CCND3 CCNH CCNL1 CCR6 CCR7 CD19 CD24 CD37 CD44 CD48 CD52 CD53 CD55 CD69 CD70 CD74 CD82 CD83 CDC42SE2 CDKN1A CEMIP2 CERS4 CFL1 CHD1 CHI3L2 CHLSN CHMP1B CHPT1 CIB1 CKS2 CMTM6 CNPY3 CNR1 COMMD6 CORO1A COTL1 CR1 CREM CRIP1 CRYBG1 CSRNP1 CXCR4 CXCR5 CYBB CYCS CYRIA CYRIB CYTIP DAAM1 DAZAP2 DDIT3 DDX21 DDX3X DDX5 DDX6 DEK DNAJA1 DRAM2 DUSP1 DUSP10 DUSP2 DYNLT1 EEF1A1 EEF1B2 EEF1G EEIG1 EGR1 EGR3 EIF1 EIF1B EIF2S3 EIF4A1 EIF4A2 EIF4A3 ELF1 ELMO1 EMD EML4 EOLA1 EZR FABP5 FADS3 FAM177B FAM53C FAU FCMR FCRL3 FCRLA FNBP1 FOSB FTH1 FUS G3BP2 GLIPR1 GNG2 GPR183 GPR65 GPSM3 GRN GTF2B H2AX H3-3B H4C3 HAGHL HCST HERPUD2 HIF1A HLA-A HLA-B HLA-C HLA-DPA1 HLA-DPB1 HLA-DQA1 HLA-DQB1 HLA-DRA HLA-DRB1 HLA-DRB5 HLA-E HLA-F HNRNPA0 HNRNPA1 HNRNPA2B1 HNRNPC HNRNPDL HNRNPF HNRNPK HNRNPU HSP90AB1 HSPA8 HSPA9 HSPH1 IDI1 IDS IER2 IER5 IFITM2 IFRD1 IFT57 IL18BP IL2RA INPP5D IRF8 ISG20L2 ITSN2 IVNS1ABP JMJD1C JUN JUNB JUND KDM6B KLF6 KLK1 KMT2E KYNU LAPTM5 LCP1 LDLRAD4 LPCAT1 LRRFIP1 LTB LY86 LY9 LYN MANBA MAP3K8 MAPK1IP1L MAPK8IP3 MAPRE2 MARCKS MARCKSL1 MAT2A MBP MCL1 MCOLN2 MED30 MEPCE METTL8 MGAT4A MGAT5 MIDEAS MIDN MNDA MOB1A MS4A1 MT-ATP6 MT-CO1 MT-CO3 MT-ND1 MT-ND4 MTMR6 MYC MYH9 MYL12A MYL12B NABP1 NAMPT NAP1L1 NCR3 NFAT5 NFE2L2 NFKBID NIN NPM1 NR1H2 NR4A1 NR4A2 NR4A3 NUCLEOLIN NUP58 NUP98 NXT1 ODC1 OFD1 OSER1 PABPC1 PAF1 PARP15 PBX4 PCNX4 PDE4B PEA15 PER1 PFDN5 PFKFB3 PGA3 PHF20 PIKFYVE PKIG PLAAT4 PLD4 PLEKHG1 PLK3 PMAIP1 PNRC1 PNRC2 POLR1F PPIA PPP1R15A PPP1R16B PRDM2 PRDM4 PRMT9 PRNP PRR13 PRRC2C PSMB9 PTMA PTP4A1 PTPN1 PTPN22 PTPRC RAB11FIP1 RALGAPA1 RAN RANBP2 RASGEF1B RASSF6 RBKS RBM3 RBM39 RBM8A RBMX REL RELB RESF1 REV3L RGS1 RGS16 RGS19 RGS2 RHOB RHOG RHOH RIC3 RILPL2 RIPK2 RIPOR1 RNF138 RNF144B RNF19A RPL10A RPL11 RPL13A RPL14 RPL17 RPL19 RPL21 RPL22 RPL23A RPL26 RPL27 RPL27A RPL28 RPL3 RPL30 RPL31 RPL32 RPL34 RPL35A RPL36 RPL38 RPL39 RPL9 RPLP2 RPS10 RPS11 RPS12 RPS13 RPS14 RPS15A RPS16 RPS18 RPS2 RPS20 RPS21 RPS23 RPS25 RPS27 RPS27A RPS28 RPS29 RPS3 RPS3A RPS6 RPS7 RPS8 RPSA RSRC2 RSRP1 RUBCNL RUNX3 SAMSN1 SARAF SAT1 SBDS SC5D SCIMP SDCBP SEMA7A SEPTIN7 SEPTIN9 SERPINB9 SERTAD1 SESN3 SF1 SF3B1 SFPQ SIDT1 SIGLEC10 SINHCAF SKIL SKP1 SLBP SLC2A3 SLC44A2 SMAP2 SMCHD1 SMG1 SMIM14 SNN SNRPD2 SNRPG SNX10 SNX9 SOCS3 SP100 SP110 SP140 SPOCK2 SQSTM1 SRGN SRSF10 SRSF2 SRSF3 SRSF5 SRSF7 SSH2 ST14 STAG3 STAT3 STK17A STK17B STK4 SWAP70 SYNGR1 SYS1 SYTL3 TAF1D TAF7 TAGLN2 TAMALIN TCF4 TERF2IP TGIF1 THEMIS2 TMSB4X TNF TNFRSF13B TNFRSF13C TNFSF9 TOMM7 TPM3 TPT1 TRA2A TRA2B TRAF4 TRAF5 TRAPPC2B TRIM22 TSPYL2 TUBA1A TUBA1B TUBB2A TUBB4B UBA52 UBC UBE2N UBXN1 UCP2 USP36 UVRAG VASP VPREB3 VPS37B WIPF1 WSB1 YPEL5 YWHAH YWHAZ ZBTB10 ZBTB20 ZFAND5 ZFP36 ZFP36L1 ZNF10 ZNF331

Column: 41467_2022_32627_MOESM6_ESM.xlsx-7_B-cell_subsets-gene_name_Bcell_C6_RGS13
Caption: PCA, UMAP, and Leiden clustering independently for further analysis. For these analyses, the first **3**  Supplementary Data 3
Genes (496): ABI1 ABRACL ACADM ACAP2 ACTB ACTG1 ACTR2 ACTR3 ACY3 ADA AFF2 ALDOA ALOX5AP AMD1 AMFR ANKRD13A ANP32B ARF5 ARHGAP17 ARHGDIB ARHGEF7 ARID4B ARL2BP ARPC1B ARPC2 ARPC3 ARPC4 ARPC5 ARPC5L ATP2A3 ATP5F1B ATP5F1C ATP5F1E ATP5IF1 ATP5MC3 ATP5MF ATP5MG ATP5MK ATP5PB ATP6V1E1 ATP6V1G1 ATP8A1 BACH2 BASP1 BCAS4 BCL11A BCL2A1 BCL2L11 BCL6 BCL7A BIK BLOC1S2 BLOC1S6 BPTF BRK1 BRWD1 BTF3 C1QBP CALM3 CAMK1 CAMK2D CAP1 CAPZA1 CAPZB CCDC6 CCDC69 CCDC88A CCNG2 CCNI CD19 CD22 CD38 CD40 CD53 CD72 CD74 CD79A CD79B CD81 CD83 CD86 CDCA7 CDK13 CERS4 CFL1 CHIC2 CIITA CLEC2D CLIC4 CLTA CLTC CNIH1 CNN2 CNST CORO1A COTL1 COX5A COX6A1 COX6B1 COX6C CPNE3 CPNE5 CR2 CSK CSTB CTSH CUL3 CUX1 CYB561A3 CYB5R3 CYRIB DAAM1 DAPP1 DBI DBNL DCAF12 DCP2 DEF8 DEK DGUOK DMXL1 DNAJC10 DNMT1 DOCK2 DOCK8 DYNLL1 EAF2 EBF1 EHMT1 EIF3H ELF1 ELL3 EPS15 ERH ERP44 ETS1 EVL EWSR1 EZR FAM13B FAM3C FAM76B FCRLA FERMT3 FGD6 FKBP1A FNBP1 FOXN3 FYTTD1 GABARAPL2 GAPDH GCHFR GCSAM GDI2 GGA2 GLRX3 GMDS GMFB GNAI2 GNB2 GNG5 GPCPD1 GPR18 GRB2 GRHPR GTF2I GYPC H2AZ2 H3-3A HCLS1 HDAC1 HDAC7 HERC4 HIF1A HLA-DMA HLA-DMB HLA-DPB1 HLA-DQA1 HLA-DQB1 HLA-DRB1 HMCES HMGA1 HMGB1 HMGB2 HMGN1 HMGN2 HNRNPA1 HNRNPA3 HNRNPC HNRNPH1 HNRNPK HOPX HS2ST1 HSBP1 HSPA4 HTR3A IL4R IMP4 INPP5D IRAG2 IRF8 ISG20 ITGAE ITGB2 ITSN2 JAK1 JPT1 KGD4 KHDRBS1 KLHL6 KTN1 LAMTOR5 LAPTM5 LAT2 LBR LCK LCP1 LDHB LIMD2 LIMS1 LMO2 LNPEP LPIN1 LPP LPXN LRCH1 LRCH3 LSM10 LSM14A LTB LYN LYPLA1 LYPLAL1 LYSMD2 MACROH2A1 MAP1LC3B MAP4K1 MAP4K4 MAPK1IP1L MAPRE2 MARCKSL1 MBD4 MBNL2 MCTP2 MDFIC MDH1 MEF2B MEF2C METAP2 MICAL3 MIEN1 MIS18BP1 MME MOB1A MPC2 MRPL15 MRPL51 MS4A1 MTF2 MTHFD2 MTMR14 MTPN MX1 MYBL1 MYL12A MYL6 MYO1E MYO9A NCF1 NCOA3 NCOA7 NDUFB2 NDUFB3 NDUFV2 NEIL1 NEK6 NFAT5 NIN NOP10 NPM1 NR3C1 NSMCE1 NUGGC NUTF2 OAZ1 ODC1 OGA OGFRL1 OGG1 P2RX5 PABPC1 PACS1 PAG1 PAK2 PARP1 PDCD2 PEG10 PFN1 PGLS PHF6 PIK3AP1 PITPNC1 PKM PLCG2 PLEK PLEKHA2 PLEKHG1 PLIN3 PMAIP1 PNRC2 POLD4 POLR2A POLR2G POMP POU2AF1 POU2F2 PPIA PPP1CA PPP1CC PPP2CA PPP4C PRDX1 PRDX6 PRKD3 PRPSAP2 PSIP1 PSMA4 PSMB3 PTDSS1 PTK2 PTPN18 PTPRC PTPRCAP PTTG1 PXK RAB11FIP1 RAB30 RAB3GAP2 RABGAP1L RAC1 RAC2 RAN RAP1B RAPGEF5 RASGRP3 RASL11A RBBP4 RBM3 RBM6 RBX1 REL RFC1 RFTN1 RGS10 RGS13 RGS2 RHOA RHOG RHOH RNF144B RNGTT ROMO1 RPL28 RPRD1B RRAS2 RTRAF S100A10 SCIMP SEC14L1 SEL1L3 SELENOH SEM1 SEPHS2 SERBP1 SERF2 SERPINA9 SERPINB1 SET SETDB2 SF3A2 SF3B6 SFPQ SFT2D1 SGK1 SH3BGRL3 SH3KBP1 SIAH2 SIT1 SKAP2 SLBP SLC25A3 SLC25A5 SLC38A1 SMARCA4 SMIM14 SMIM20 SMS SNAP23 SNRPD1 SNRPE SNX29 SNX3 SNX5 SNX8 SOCS1 SORL1 SPATS2 SPI1 SPIB SRP14 SRSF3 SRSF9 SSBP2 STAG3 STAP1 STK17A STK17B STMN1 STMP1 STX7 SUGCT SUSD3 SWAP70 SYAP1 SYBU SYF2 SYK SYNE1 SYNE2 SYNGR2 SYPL1 SYVN1 TACC1 TAF1D TASOR2 TBCB TCEA1 TCERG1 TCL1A TERF2IP TFDP1 TIMM13 TKT TMED8 TMEM123 TMEM131L TMEM156 TMEM243 TMSB4X TNFRSF13C TOP1 TOX TPD52 TPI1 TPM3 TPM4 TRA2A TRAPPC1 TRIM38 TWF2 UBE2A UBE2I UBE2J1 UBE2L3 UBE2N UBE2V1 UBR7 UCP2 UQCR10 USP12 USP34 USP6NL UVRAG VASP VEZT VGLL4 VMA22 VNN2 VPREB3 WAS WASF2 WDR1 WIPF1 YBX1 YWHAB YWHAQ ZCCHC7 ZFAND4 ZFAND6 ZFP36L1 ZNF106 ZNF207 ZNF318 ZNF581 ZNF608 ZYX

Column: 41467_2022_32627_MOESM6_ESM.xlsx-7_B-cell_subsets-gene_name_Bcell_C7_SDC1
Caption: PCA, UMAP, and Leiden clustering independently for further analysis. For these analyses, the first **3**  Supplementary Data 3
Genes (479): A1BG ACADVL ADA2 ADI1 ADIPOR1 AKR1A1 ALG5 ALKBH7 ANAPC11 ANKRD28 ANXA5 AQP3 ARF1 ARF4 ARFGAP3 ARL1 ARLN ARMCX3 ARSA ATF3 ATF4 ATOX1 ATP5F1A ATP5F1D ATP5IF1 ATP5MC1 ATP5MC3 ATP5MF ATP5MG ATP5MK ATP5PF ATP6V0B ATRAID AUP1 AURKAIP1 B2M B4GALT3 BCL2L11 BSCL2 BSG BST2 BTG2 C11orf24 CALR CALU CANX CCDC167 CCDC69 CCPG1 CCR10 CD27 CD320 CD38 CD59 CD63 CDK2AP2 CDKN1A CDV3 CERCAM CFLAR CHID1 CHMP4B CHPF CHST12 CIMAP1B CISD2 CITED2 CKAP4 CLIC4 CLINT1 COMTD1 COPE COPS9 COPZ1 COX5A COX6A1 COX6B1 COX7A2 COX8A COXFA4 CPNE5 CREB3L2 CRELD2 CSTB CUTA CYBA DAD1 DAP DDIT4 DDOST DERL1 DERL2 DERL3 DNAJB11 DNAJB9 DNAJC1 DNAJC15 DNAJC3 DNAJC4 DNPH1 DPM2 DPM3 DPP7 DSTN DUSP5 DYNLL1 EAF2 EDEM2 EDF1 EIF1 EIF2A EIF2AK3 EIF2AK4 EIF5 ELL2 ELOB EMC4 EMP3 ERGIC2 ERGIC3 ERLEC1 ERN1 FAM174A FAM3C FBXW7 FCGRT FCRL5 FIS1 FKBP11 FKBP2 FNDC3A FNDC3B FOS FOSB FTL FUCA2 GAB1 GABARAP GADD45A GALNT2 GAPDH GAS6 GLCCI1 GLRX GLT8D1 GMPPB GNG5 GNPTG GOLGA4 GOLGB1 GOLPH3 GORASP2 GSTP1 GUK1 GYPC H1-10 H1-2 H2AC6 H2AZ1 H2BC12 HAX1 HDLBP HERPUD1 HEXB HINT2 HM13 HMCES HMGN3 HSD17B8 HSP90B1 HSPA13 HSPA5 HYI HYOU1 ICAM2 ICAM3 IDH2 IER2 IER3IP1 IFI27L2 IFI6 IFNAR1 IFT20 IGF1 IGFLR1 IGLL5 IKBIP IL6ST ISCU ISG20 ISOC2 ITGA6 ITM2C JCHAIN JSRP1 JTB JUN KDELR1 KDELR2 KLF13 KRT10 KRTCAP2 LAMP2 LGALS1 LGALS3 LIME1 LMAN1 LMAN2 LMNA LMO4 LRPAP1 LRRC59 LY96 MAN1A2 MANEA MANF MBNL2 MCL1 MDK MEF2B MEI1 MESD MGAT1 MIF MLEC MPC1 MPG MPST MRPL20 MRPL36 MRPL40 MRPL41 MRPL51 MRPL52 MRPL57 MRPS24 MRPS34 MT-ND5 MT-ND6 MTDH MTHFD2 MYDGF MYL6 MZB1 MZT2B NANS NAXE NDUFA1 NDUFA11 NDUFA3 NDUFA6 NDUFAB1 NDUFAF3 NDUFB10 NDUFB11 NDUFB4 NDUFB6 NDUFB7 NDUFC2 NDUFS5 NDUFS6 NDUFS8 NDUFV2 NENF NEU1 NFKBIA NHERF1 NME2 NME4 NMRK1 NOPCHAP1 NPC2 NUCB2 NUDT22 OGFOD3 OGT OPTN OS9 OSBPL3 OST4 OSTC P4HB PABPC4 PDCD5 PDIA3 PDIA4 PDIA6 PDK1 PDXK PECAM1 PELI1 PHPT1 PIM1 PIM2 PLD3 PLPP5 POLR2L POU2AF1 PPA1 PPIB PQBP1 PRDM1 PRDX1 PRDX2 PRDX4 PRDX5 PREB PRELID1 PSAP PSENEN PSMB1 PSMB5 PSMB6 PSMD8 PSME2 PYCR1 RAB1A RAB2A RAB30 RAB5IF RABAC1 RAC1 RBIS REEP5 RER1 RGCC RGS1 RHEB RNF181 ROMO1 RPL36AL RPLP0 RPLP1 RPN1 RPN2 RPS19BP1 RPS27L RPS6KB2 RRBP1 RTN3 S100A11 SAR1B SAT2 SCARB2 SDC1 SDF2L1 SDF4 SEC11A SEC11C SEC13 SEC14L1 SEC24A SEC24D SEC61A1 SEC61B SEC61G SEC62 SEC63 SEL1L SEL1L3 SELENOK SELENOM SELENOS SELENOT SERF2 SERP1 SH3GLB1 SIL1 SLAMF7 SLC1A4 SLC1A5 SLC25A39 SLC25A6 SLC35B1 SLC38A10 SLC38A2 SLC39A7 SLC3A2 SLC44A1 SLC7A5 SND1 SPAG4 SPATS2 SPCS1 SPCS2 SPCS3 SQSTM1 SRGN SRM SRP72 SRPRA SRPRB SRSF9 SSR1 SSR2 SSR3 SSR4 ST6GALNAC4 STT3A SUB1 SURF1 SURF4 SYVN1 TAPBPL TECR TENT5C TFG TIFA TIMP1 TM9SF1 TMBIM6 TMCO1 TMED10 TMED2 TMED4 TMED5 TMED9 TMEM107 TMEM147 TMEM14C TMEM167A TMEM179B TMEM205 TMEM208 TMEM230 TMEM256 TMEM258 TMEM59 TNFAIP3 TNFRSF17 TNFRSF18 TOR3A TP53INP1 TPD52 TPM4 TPST2 TRAM1 TRIB1 TRMT112 TSC22D3 TUFM TXN TXNDC11 TXNDC15 TXNDC5 TXNL4A TYMP UAP1 UBC UBE2J1 UBL5 UBXN4 UFC1 UFM1 UQCR11 UQCRH UQCRQ USO1 USP48 VIM VOPP1 VSIR WARS1 WBP1 WDR45 WDR83OS WIPI1 XBP1 YIF1A YIPF2 YIPF3 YWHAE ZBP1 ZBTB38 ZFP36 ZFP36L2 ZNF593 ZNF706 ZNHIT1

Column: 41467_2022_32627_MOESM6_ESM.xlsx-NK_NKT_and_γδT_subsets-gene_name_NKT_CD69
Caption: PCA, UMAP, and Leiden clustering independently for further analysis. For these analyses, the first **3**  Supplementary Data 3
Genes (422): ABHD5 ACAP1 ADAM19 ADGRE5 ADRA2B AGR2 AHR AMD1 ANK3 ANKRD28 ANKRD36C ANKRD37 ANO9 ANXA1 AQP3 AREG ARF4 ARG2 ARGLU1 ARHGEF40 ARID5B ARIH1 ARL4A ARRDC3 ASTL ASXL1 ATF3 ATF4 ATF5 BAG3 BAIAP2 BAMBI BCAS2 BCL2A1 BCLAF1 BICDL1 BIRC3 BORCS5 BRD2 BTG1 BTG2 BTG3 CAMK4 CBLB CCDC184 CCL20 CCL3L1 CCL4 CCL4L2 CCNH CCNL1 CCR6 CD2 CD28 CD40LG CD44 CD69 CD83 CD8A CDC14A CDKN1A CDKN1B CDKN2AIP CENPM CFAP96 CHD2 CHGA CITED2 CKS2 CLK1 COQ7 CREM CRIP1 CRY1 CSKMT CSRNP1 CSRNP2 CTLA4 CXCL3 CXCR4 CYCS CYTIP DDIT3 DDIT4 DDX3X DDX3Y DDX5 DGKA DIPK2A DNAAF2 DNAJA1 DNAJB1 DNAJB4 DRC8 DSE DUSP1 DUSP10 DUSP16 DUSP2 DUSP5 DUSP6 DUSP8 EGR1 EGR2 EGR3 EGR4 EIF1 EIF4A1 EIF4A2 EIF4A3 EIF5 ELF1 ELF3 EML4 EMP1 EPC1 EPM2AIP1 EPS8 ERF ERN1 ERO1B ETV3 EZR FAM241A FAM53C FOS FOSB FOSL1 FRMD4B FSCN1 FTH1 FUS GADD45A GADD45B GADD45G GHRL GLA GLS GLUD1 GOLGA8B GPR183 GTF2B H1-10 H2AC11 H2AC15 H2AC19 H2AC6 H2AC8 H2AX H2BC11 H2BC18 H3-3B H3C1 H3C10 H3C12 H3C13 H4C16 H4C2 H4C3 H4C4 H4C8 HELB HERPUD1 HEXIM1 HMGCS1 HNRNPA2B1 HNRNPH1 HNRNPLL HOOK2 HSP90AA1 HSP90AB1 HSPA1A HSPA1B HSPA2 HSPA8 HSPH1 ICOS ID1 ID2 ID3 IDS IER2 IER3 IER5 IER5L IFNG IFRD1 IL17A IL2 IL23A IL6ST IL7R INPP4B INSIG1 INTS6 INTS6L IQCN IRF1 IRF4 IVNS1ABP JAML JCHAIN JMJD1C JUN JUNB JUND KCNA3 KDM6B KIF9 KLF10 KLF4 KLF5 KLF6 KLF9 LDLR LETM2 LIPF LMNA LTB LTK LYZ MAP1A MARCKSL1 MAT2A MBOAT1 MCL1 MEGF6 MEPCE MIDN MKNK2 MPZL3 MT-ATP6 MT-ATP8 MT-CO1 MT-CO2 MT-CO3 MT-CYB MT-ND1 MT-ND2 MT-ND3 MT-ND4 MT-ND4L MT-ND5 MT-ND6 MT1G MUC5AC MUC6 MYADM MYC MYLIP NABP1 NAMPT NCK2 NEU1 NFKB2 NFKBIA NFKBIB NFKBID NFKBIZ NLRP3 NOCT NR4A1 NR4A2 NR4A3 NUFIP2 NXF1 ODC1 ODF2L PABIR3 PAF1 PAG1 PARP8 PATJ PBX4 PCF11 PDCD1 PDE4B PER1 PFKFB3 PGA3 PGA5 PGC PHLDA1 PHLDA2 PHTF2 PIM2 PIM3 PLK2 PLK3 PMAIP1 PNP PNRC1 POLR2A PPP1R10 PPP1R15A PPP1R15B PPP2R5C PTCH2 PTGER4 PTMA PTPN13 RALGAPA1 RASD1 RASGEF1B RBBP6 RBKS RBM39 RBM8A REL RELB RELL1 RELT RGCC RGS1 RGS16 RGS2 RHOB RHOH RIC3 RND1 RNF19A RORA RPL22L1 RRP12 RSRC2 RSRP1 RUNX2 SAMSN1 SARAF SAT1 SBDS SCML4 SEMA4A SERINC5 SERTAD1 SERTAD3 SESN1 SF1 SFPQ SGK1 SIK1 SKIL SLAMF1 SLC1A5 SLC2A3 SLC38A2 SLC7A5 SLFN11 SNAI1 SOCS1 SOCS3 SPRY1 SQSTM1 SRGN SRSF10 SRSF2 SRSF3 SRSF5 SRSF7 STAT3 STK17B TAF1D TAF4B TAGAP TC2N TENT5C TFF2 TFRC THEMIS TIPARP TMEM107 TNF TNFAIP3 TNFRSF10B TNFRSF10D TNFRSF25 TNFSF8 TNFSF9 TOB1 TOB2 TP53INP2 TRA2A TRA2B TRAF1 TRPS1 TSC22D2 TSC22D3 TSPYL2 TTC39C TUBA1A TUBA1B TUBA1C TUBA4A TUBB2A TUBB4B UBB UBC UBE2S ULBP2 VAMP1 VIM VMP1 WARS2 WDR74 WHRN WSB1 YME1L1 YPEL5 ZBTB10 ZC3H12A ZC3H12D ZC3HAV1 ZFAND5 ZFP36 ZFP36L1 ZFP36L2 ZMAT1 ZNF10 ZNF267 ZNF331 ZNF821 ZNF831

Column: 41467_2022_32627_MOESM6_ESM.xlsx-NK_NKT_and_γδT_subsets-gene_name_NKT_KLRC2
Caption: PCA, UMAP, and Leiden clustering independently for further analysis. For these analyses, the first **3**  Supplementary Data 3
Genes (490): AAK1 ABHD17A ABI3 ACAA2 ACTB ACTG1 ACTR2 ACTR3 ADAM8 ADD1 ADD3 ADGRG1 ADGRG5 ADRB2 ADRM1 AGTPBP1 AGTRAP AHNAK ANXA1 ANXA2 ANXA4 ANXA6 AP2S1 APMAP APOBEC3C APOBEC3G ARHGAP10 ARHGAP25 ARHGAP30 ARHGEF3 ARL4C ARL5A ARL6IP5 ARPC1B ARPC2 ARPC3 ARPC5 ARPC5L ARRB2 ASCL2 ATM ATP2B4 ATP5F1E ATP5MC2 ATP5MC3 ATP5ME ATP5MF ATP5MJ ATP5MK ATP5PF ATP6V0E1 ATP6V1F B2M BANF1 BCAP31 BIN1 BIN2 BLOC1S1 BRK1 BSG BTN3A2 C11orf21 C12orf75 C1orf21 CALHM2 CALM1 CALR CAP1 CAPN2 CAPZB CARD16 CASP1 CAST CCDC85B CCDC88C CCL5 CCND3 CD244 CD247 CD300A CD320 CD37 CD3E CD47 CD48 CD52 CD63 CD99 CDC25B CDC42 CDC42EP3 CDK2AP2 CDKN2D CEP78 CERCAM CFL1 CHST12 CISD3 CLIC1 CLIC3 CMKLR1 COMMD6 COPS9 COX5B COX6A1 COX6B1 COX6C COX8A CRIP1 CSK CST7 CSTB CTBP2 CTDSP1 CTSC CTSW CX3CR1 CYB561D2 CYBA CYFIP2 CYRIB CYTH1 CYTH4 DAZAP2 DBI DDOST DGKZ DHRS7 DIAPH1 DIP2A DNAJC8 DOK2 DSTN EFHD2 ELOB EMP3 EOMES F2R FAU FBXW5 FCGR3A FCRL6 FGFBP2 FGL2 FGR FKBP8 FLNA FLOT2 FTL G6PD GABARAP GIMAP4 GIMAP7 GK5 GLRX GLUL GNAI2 GNG5 GNLY GNPTAB GPR141 GPSM3 GRAP2 GSAP GSTP1 GTF3A GUK1 GZMA GZMB GZMH GZMM H1-4 H3-3A HBB HCST HDDC2 HLA-A HLA-C HLA-DPA1 HLA-DPB1 HLA-DRB1 HLA-DRB5 HLA-E HLA-F HMGN3 HOPX HPS1 HSP90B1 IDH2 IFITM1 IFITM2 IFITM3 IGF2R IKZF1 IL10RA IL2RG IL32 IQGAP2 ITGAL ITGAM ITGB1 ITGB2 ITGB7 JAZF1 KIR2DL3 KIR3DL1 KIR3DL2 KLF2 KLF3 KLRC2 KLRC3 KLRD1 KLRF1 KRTCAP2 LAIR2 LAMTOR1 LAMTOR4 LASP1 LAT LCK LCP1 LGALS1 LILRB1 LIMD2 LIME1 LITAF LMAN2 LPAR6 LPCAT1 LRP10 LSP1 LY6E LYAR M6PR MATK MBP MEAF6 MED15 MIEN1 MLLT6 MRPS6 MSN MT2A MTPN MTSS1 MYBL1 MYL12A MYL12B MYL6 MYO1F MYO1G MYO6 MYOM2 NAA38 NACA NCR3 NDUFA1 NDUFA12 NDUFA3 NDUFB10 NDUFB2 NDUFB7 NDUFB9 NDUFS6 NEDD8 NFATC3 NHERF1 NKG7 NMUR1 NPRL2 NRROS OASL OAZ1 OSBPL5 OSTF1 OTUB1 P2RY8 P4HB PALLD PATL2 PDIA3 PDIA6 PET100 PFN1 PGAM1 PIK3R5 PLAAT3 PLAAT4 PLAC8 PLEK PLEKHA1 PLEKHF1 PLEKHG3 PLOD1 POFUT4 POLR2L PPIA PPIB PPP1CA PPP1R18 PPP2R2B PPP3CC PRELID1 PRF1 PRKCB PRMT2 PRR13 PRR5 PRR5L PRSS23 PSAP PSMA7 PSMB10 PSMB8 PSMB9 PSME1 PTGDR PTGDS PTGER2 PTMS PTP4A2 PTPN18 PTPN4 PTPN6 PTPRC PTPRCAP PXN PYCARD PYHIN1 PYURF RAB29 RAB37 RAB5C RAC2 RALY RAP1B RAP1GAP2 RAP2B RASA3 RASAL3 RASGRP2 RASSF1 RASSF4 RBX1 RCBTB2 RCSD1 RGS19 RGS9 RHOA RHOC RIPOR2 RNF126 RNF166 RNF213 RPA2 RPL14 RPL21 RPL23A RPL26 RPL27 RPL3 RPL31 RPL34 RPL35 RPL36A RPL37 RPL37A RPL38 RPL41 RPS14 RPS21 RPS27 RPS27L RPS28 RPS29 RPS3 RPS4Y1 RPS6KA1 S100A10 S100A11 S100A4 S100A6 S1PR1 S1PR5 SAMD3 SASH3 SCP2 SDF4 SELENOW SELPLG SEPTIN7 SEPTIN9 SERF2 SH3BGRL SH3BGRL3 SH3BP1 SH3BP5 SHISA5 SIGIRR SLC15A4 SLC1A7 SLC44A2 SLC75A1 SNX3 SORL1 SPCS2 SPN SPON2 SRP14 SRP9 SRPK2 SSBP4 SSR2 STARD3NL STK10 STK38 SUMO2 SUN2 SUPT4H1 SYF2 SYNE1 SYNE2 SYNGR1 SYT11 SYTL1 TADA3 TAOK3 TBC1D10C TBCA TBCB TBX21 TCF25 TES TFDP2 TGFB1 TGFBR3 THEMIS2 TLE5 TLN1 TM4SF19 TMA7 TMEM160 TMEM258 TMSB10 TMSB4X TNFRSF14 TNFRSF1A TOMM7 TPM3 TPST2 TRAF3IP3 TRAPPC1 TRIR TSC22D4 TSPAN2 TSPAN32 TTC16 TTC38 TUBB TWF2 TXK TXNIP TYROBP UBE2E3 UBE2V1 UBL5 UCP2 UQCR10 UQCR11 UQCRB USP28 UTRN UTS2 VAMP8 VCL VDAC3 VPS26B VTI1B WAS WDR1 WDR83OS XBP1 YWHAB ZAP70 ZBP1 ZBTB44 ZEB2 ZNF276 ZNF600 ZNF683
